Source: Rummagene, which extracts columns of genes from supplementary tables. Genes are given as human symbols even where the study used another organism, and not in the table's order.

Genes (11): SLC22A10, SLC22A11, SLC22A12, SLC22A13, SLC22A14, SLC22A24, SLC22A25, SLC22A6, SLC22A7, SLC22A8, SLC22A9
Column: jpm-08-00014.nxml--Gene
Caption: some OAT transporters can also participate in the transport of endogenous compounds and xenobiotics (**Table 2**)  Characteristics of the human organic anion transporters of the SLC22A familyOAT1OAT2OAT3OAT7OAT5OAT4URAT1OAT6S22AOUST6OAT10OCTL2

Genes (9): SLC22A10, SLC22A12, SLC22A13, SLC22A14, SLC22A16, SLC22A25, SLC22A7, SLC22A8, SLC22A9
Column: jpm-08-00014.nxml--Protein

Paper: PMC6023491
